Gene lists read by software from the paper's tables and supplementary files (Rummagene). Names were converted to human gene symbols, whatever the organism studied; row order is not kept.

Genes (16): IL10, IL4, CCL5, IL17A, IL16, IL13, IL15, CCL2, CXCL8, CSF2, VEGFA, IL7, CCL17, IL5, IL2, IL6
Column: v1.xml-Table_4-Unnamed_0; v1.xml-Table_6-Unnamed_0

Genes (17): IL2, IL1B, IL10, CSF2, CCL2, IL13, IL4, IL16, IL5, CCL17, IL6, IL15, CXCL8, VEGFA, IL7, CCL5, IL17A
Column: v1.xml-Table_7-Unnamed_0

Paper: PMC7878585
